Gene lists read by software from the paper's tables and supplementary files (Rummagene). Names were converted to human gene symbols, whatever the organism studied; row order is not kept.

Genes (51): TNS3 OVOL1 BCAS4 SLC45A2 FOXP1 CCDC88B RALY EPB41L1 DEF8 CD200 LPP CASP8 CYRIA TGM3 CYP1B1 RCC2 KRT5 SMC2 TERT CPVL STK35 CTLA4 BPIFB3 BACH2 TP53 CLPTM1L RHOU VDR PIK3R1 RGS22 CHMP1A JDP2 CUX1 RHOBTB2 TRPC4AP CELF2 SPMIP7 THNSL2 TICAM1 SPIRE2 CEP43 HLA-DQA1 BNC2 TYR SBNO2 MYO15A HLA-C EXOC2 FRMD4A CTSS ZBTB10
Column: 13073_2021_827_MOESM2_ESM.xlsx-Table_S1-Unnamed_10
Caption: We performed GWAS on 7,**2**  Additional file 2: Supplementary Tables. Table S1. Independent common variants associated with BCC in GWAS analysis at P-value < 5E-8. Table S2. Common variants identified by GCTA-COJO analysis of BCC at P < 5E-8 . Table S3. Quantification of the correlation of eQTL effects (r̂ ) between blood and skin samples. Table S4. BCC-associated CpG methylation sites via SMR analysis of the GWAS meta-analysis and mQTL data. Table S5. Mapping the BCC-associated CpG methylation sites to the BCC-associated genes via SMR analysis using the eQTLGen eQTL data. Table S6. BCC GWAS-FI network Pathway Analysis. Table S7. BCC GWAS-FI network GO-Process Analysis. Table S8. BCC SMR-FI network Pathway Analysis. Table S9. BCC SMR-FI network GO-Process Analysis. Table S10. Pubmed search of SMR-HEIDI candidate genes biological processes. Table S11. BCC-associated genes identified via SMR analysis using GTEx and eQTLGen eQTL data. Table S12. Pearson’s correlation of GTEx and eQTLGen eQTL data. This excel file contains 11 supplementary tables, related to the main text

Genes (7): SPG7 HDAC7 DBNDD1 STRADB ANKRD11 BACH2 BTNL2
Column: 13073_2021_827_MOESM2_ESM.xlsx-Table_S5-Unnamed_2

Genes (10): SPIRE2 HLA-DQA2 STRADB VDR BACH2 SPG7 SPATA33 HLA-DRB1 ZNF276 SPATA2L
Column: 13073_2021_827_MOESM2_ESM.xlsx-Table_S5-Unnamed_4; 13073_2021_827_MOESM2_ESM.xlsx-Table_S5-Unnamed_6

Genes (39): SPIRE2 SMC2 ALKBH5 HLA-DQA2 TP53 TAP2 PES1 SPATA33 RCC2 NCOA6 TICAM1 TGM3 ZNF276 CDKN2B CCR6 IRF4 CDK10 CLPTM1L VDR RPS6KA2 GGT7 FLACC1 TRPC4AP HLA-DRB1 DRC4 MAP1LC3A SPG7 TP53INP2 CHMP4B STRADB CASP8 PADI6 SPATA2L BACH2 CASP10 RNASET2 EIF2S2 BNC2 CTLA4
Column: 13073_2021_827_MOESM2_ESM.xlsx-Table_S10-Table_S10_Pubmed_search_of_SMR-HEIDI_candidate_genes_biological_processes

Genes (52): TCF19 DRC4 STRADB CTLA4 SPG7 TAP2 TRPC4AP SMC2 HLA-DQA2 SPATA2L RCC2 POU5F1 DBNDD1 ASIP HLA-DQA1 TGM3 CCR6 HLA-DRB1 PES1 ALKBH5 SEMA6C RNASET2 SPATA33 CDK10 CDKN2B BACH2 VDR EIF2S2 SPIRE2 CASP8 ZNF276 CHMP4B TP53 CEP43 CTSS KRT6C GGT7 SPAG1 CASP10 TICAM1 MAP1LC3A IRF4 RPS6KA2 FANCA CLPTM1L FLACC1 CHMP1A BNC2 NCOA6 HLA-DOB TP53INP2 PADI6
Column: 13073_2021_827_MOESM2_ESM.xlsx-Table_S11-Unnamed_3

Genes (51): TICAM1 SPATA2L SEMA6C CASP10 CCR6 FANCA CTSS EIF2S2 ALKBH5 TCF19 CHMP1A HLA-DQA2 VDR BNC2 CEP43 NCOA6 HLA-DRB1 CLPTM1L ZNF276 MAP1LC3A HLA-DQA1 CDK10 TAP2 PES1 POU5F1 SPIRE2 BACH2 RPS6KA2 SPATA33 TP53INP2 SPAG1 CASP8 ASIP DBNDD1 DRC4 HLA-DOB FLACC1 TRPC4AP GGT7 IRF4 RCC2 STRADB SMC2 CHMP4B SPG7 RNASET2 TP53 TGM3 KRT6C CDKN2B CTLA4
Column: 13073_2021_827_MOESM2_ESM.xlsx-Table_S11-Unnamed_22

Genes (38): ZNF276 EIF2S2 SPG7 FLACC1 CASP8 TAP2 CLPTM1L DRC4 TRPC4AP BNC2 BACH2 RCC2 CASP10 SPIRE2 TP53INP2 RPS6KA2 SPATA33 IRF4 CTLA4 TP53 PES1 GGT7 CHMP4B MAP1LC3A TGM3 TICAM1 HLA-DRB1 NCOA6 CCR6 ALKBH5 CDKN2B HLA-DQA2 SMC2 VDR RNASET2 STRADB CDK10 SPATA2L
Column: 13073_2021_Article_827.nxml--probeID
Caption: SMR candidate genes whose expression levels were significantly associated with BCC risk (PSMR < 3.**1**)  BCC susceptibility functional candidate genes identified via SMR analysisPADI6RCC2CASP10CASP8ALS2CR12AC007256.5STRADBCTLA4CLPTM1LIRF4HLA-DRB1HLA-DQA2TAP2BACH2*RPS6KA2RNASET2AL133458.1RP1-167A14.2CCR6RP11-875O11.1BNC2CDKN2BSMC2*AP003774.1*VDR*AC137932.6RP11-104N10.1*SPG7C16orf55CDK10SPATA2L*ZNF276SPIRE2GAS8TP53*ALKBH5*TICAM1*TGM3CHMP4B*EIF2S2MAP1LC3ATP53INP2*NCOA6*GGT7TRPC4APPES1*

Genes (28): CDK10 HLA-DRB1 TAP2 CASP10 MAP1LC3A EIF2S2 CLPTM1L RNASET2 CCR6 SPG7 SPIRE2 RCC2 RPS6KA2 DRC4 CTLA4 CDKN2B ZNF276 IRF4 BNC2 GGT7 TRPC4AP FLACC1 HLA-DQA2 TGM3 SPATA33 CASP8 STRADB PADI6
Column: 13073_2021_Article_827.nxml--Gene

Paper: PMC7866769
